Paper: PMC11786500
Source: Rummagene, which extracts columns of genes from supplementary tables. Genes are given as human symbols even where the study used another organism, and not in the table's order.

Column: 12860_2025_Article_533.nxml-Table_4-NF
Genes (19): AMMECR1, PHF8, TAF1, GTPBP6, EDA, DHRSX, ZRSR2, CDKL5, APOO, ARMCX5-GPRASP2, PRKX, PGK1, CASK, STS, ZNF81, SH3KBP1, TXLNG, STAG2, MSN

Column: 12860_2025_Article_533.nxml-Table_4-Unnamed_2
Genes (6): PPP2R3B, IL3RA, MED14, DIAPH2, EDA, TXLNG

Column: 12860_2025_533_MOESM1_ESM.docx-2-Unnamed_0
Genes (13): GNL3L, TBL1X, PRKX, DOCK11, THOC2, ZFX, MSN, GTPBP6, RPGR, TRMT2B, PABIR3, PHKA2, USP9X
